Paper: PMC6685633
Source: Rummagene, which extracts columns of genes from supplementary tables. Genes are given as human symbols even where the study used another organism, and not in the table's order.

Column: ppat.1007946.s008.xlsx-Sheet1-Name
Caption: species (S1B Fig), to assemble a list of 18 predicted Toxoplasma gondii F-box proteins (**S1 Table**)  Toxoplasma F-box proteins.Shown are the 18 predicted Toxoplasma F-box proteins identified in this study. The ToxoDB or PlasmoDB IDs contain hyperlinks to relevant web pages at the EUPATHDB Genome Database (www.eupathDB.org). Sidik et al Fitness Scores are from [26].(XLSX)  Click here for additional data file
Genes (11): FBXO6, FBXO5, SKP2, FBXO11, FBXW12, FBXO7, FBXO8, FBXO2, FBXO4, FBXW2, FBXO9
